Paper: PMC7170950
Source: Rummagene, which extracts columns of genes from supplementary tables. Genes are given as human symbols even where the study used another organism, and not in the table's order.

Column: 41598_2020_Article_63563.nxml--Gene_name
Caption: more extensive gene expression changes at 1 month than at 2 weeks (1004 vs. 7**3**)  Examples of key overlapped DEGs in related pathways/functionsCytochrome c oxidase subunit 6A2NDUFA13NDUFS7NDUFV1MT-ATP6Calcium voltage-gated channel subunit alpha 1 HTNNT2MYH7AKAP5TPM4TNNI3G protein subunit gamma 11CAV1GNAO1Caveolin 1ITGA1ITGB5
Genes (13): NDUFS7, AKAP5, TNNT2, MT-ATP6, MYH7, TPM4, ITGA1, NDUFV1, TNNI3, GNAO1, CAV1, ITGB5, NDUFA13

Column: 41598_2020_Article_63563.nxml--Gene_symbol
Genes (12): AKT2, CCNE2, ADRA1A, PNPLA2, AGT, CHEK1, CDKN1A, PLK1, FOXO3, RBL1, ALDOA, BRCA1
